Paper: PMC5742845
Source: Rummagene, which extracts columns of genes from supplementary tables. Genes are given as human symbols even where the study used another organism, and not in the table's order.

Column: marinedrugs-15-00385.nxml--Gene
Caption: in relation to U6 snRNA. The sequences of primers used are listed in the **Table 3**  Sequences of primers used in qPCRGAPDHR:p53p21Bcl-2BAXCasp9PDK4ParkinFISMNFLC3BeclinLamp2CHOPPERKeIF2 alphaIL-6IL-1IL-10TNF-alpha
Genes (13): BAX, BCL2, DDIT3, EIF2AK3, FOXK1, GAPDH, IL10, IL1B, IL6, MAP1LC3A, PDK4, TCEAL1, TNF
